Gene lists read by software from the paper's tables and supplementary files (Rummagene). Names were converted to human gene symbols, whatever the organism studied; row order is not kept.

Genes (14): CSPG4 MAP7D3 FGF3 VSIG4 ATP7A PRRG1 CHST7 MPRIP RNF19B USP9X ADGB FANCB ESX1 IL2RG
Column: omi.2018.0196.nxml--Gene_symbol
Caption: recessive modes of inheritance. We obtained nine X-linked recessive and three autosomal recessive variants (**Table 2**)  List of Shortlisted Variants After Segregation AnalysisRNF19BADGBFGF3CSPG4MPRIPFANCBPRRG1USP9XCHST7VSIG4IL2RGATP7AESX1MAP7D3

Paper: PMC6534087
